Source: Rummagene, which extracts columns of genes from supplementary tables. Genes are given as human symbols even where the study used another organism, and not in the table's order.

Genes (16): RNF213, GUCY1A1, CBL, SAMHD1, JAG1, NF1, SMARCAL1, CHD4, ANO1, CNOT3, SETD5, DIAPH1, MYH11, ACTA2, PCNT, YY1AP1
Column: 41598_2025_Article_30964.nxml-Table_1-Gene

Paper: PMC12800044
